Source: Rummagene, which extracts columns of genes from supplementary tables. Genes are given as human symbols even where the study used another organism, and not in the table's order.

Genes (14): ARL6, BBS1, BBS10, BBS12, BBS2, BBS4, BBS5, BBS7, BBS9, CEP290, MKKS, MKS1, TRIM32, TTC8
Column: ijerph-19-02346.nxml--Item_No; ijerph-19-02346.nxml--BBS-Item_No
Caption: Factor 1 was related to dynamic activities, whereas factor 2 involved mostly static activities (**Table 5**)  Factor analysis of BBS-UBBS1BBS2BBS3BBS4BBS5BBS6BBS7BBS8BBS9BBS10BBS11BBS12BBS13BBS14TotalInitial eigenvalues (% of variance)

Paper: PMC8872175
